Paper: PMC5739747
Gene lists read by software from the paper's tables and supplementary files (Rummagene). Names were converted to human gene symbols, whatever the organism studied; row order is not kept.

Column: oncotarget-08-106454.nxml--Gene
Caption: and demographic data on 140 women Table 1. For our inferential analyses, we excluded **2**  Allele frequencies (n = 141)LPHN2†ROBO1SGCDSNTG1DCTBTBD12^GRIK1
Genes (5): GRIK1, DCT, SGCD, SNTG1, ROBO1
